Source: Rummagene, which extracts columns of genes from supplementary tables. Genes are given as human symbols even where the study used another organism, and not in the table's order.

Genes (35): NETO1, SOCS1, MYC, FCRL4, DNM2, ATM, CHD4, TERT, TP53, PALB2, FAT1, LHCGR, BIVM-ERCC5, DNMT3A, TOP1, SLC29A3, TRRAP, PCDHB7, FOXO4, RNF213, BRCA2, POLE, ERBB2, FUBP1, JAK2, GATA3, RRM2B, APOBEC3B, EGFR, HIF1A, RANBP17, PIK3R1, HERPUD1, FAM111B, NPAP1
Column: mmc2.xlsx-Sheet1-Unnamed_2

Paper: PMC13522775
